Paper: PMC11946758
Gene lists read by software from the paper's tables and supplementary files (Rummagene). Names were converted to human gene symbols, whatever the organism studied; row order is not kept.

Column: main.nxml-Table_1-Gene
Genes (21): RALGAPA1 MBP RCVRN ABCC1 HSPA1A SLC5A6 SLC1A5 RHO ABCC5 SLC47A1 SLC16A1 BEST1 SAG RBP3 SLC38A7 ABCC4 GNAT1 GAPDH CA2 RFC1 SLC6A6
